Paper: PMC8261504 (part 101 of 183)
Source: Rummagene, which extracts columns of genes from supplementary tables. Genes are given as human symbols even where the study used another organism, and not in the table's order.

Column: ADVS-8-2101458-s006.xlsx-S_Table_8_1_TCGA-Unnamed_62
Caption: Supporting Table 8.1  Click here for additional data file
Genes (1772): AASS, ABCB6, ABCC2, ABCC3, ABCC8, ABCD3, ABL1, ABL2, ABR, ACAA2, ACADL, ACADVL, ACAT2, ACKR3, ACOX2, ACP5, ACSL1, ACTA1, ACTB, ACTC1, ACTN2, ACTR2, ADAM10, ADAMTSL5, ADAR, ADCY2, ADCY4, ADCY7, ADCY9, ADCYAP1, ADH5, ADIPOR2, ADM, ADORA1, AEN, AGGF1, AGPS, AHCTF1, AHNAK2, AHR, AKAP1, AKAP11, AKAP12, AKAP13, AKR1C2, AKR1C3, ALCAM, ALDH1A2, ALDH2, ALDH5A1, ALDH7A1, ALG1, AMFR, ANGPT1, ANGPT4, ANGPTL8, ANKRD11, ANO1, ANP32A, ANTXR1, ANXA1, ANXA11, ANXA2, ANXA3, AP1M1, AP1S2, APAF1, APBA3, APEH, APOBEC2, APOBEC3C, APOBEC3F, APOC2, APOE, ARAP2, ARC, ARCN1, ARF3, ARFGEF1, ARG2, ARHGAP21, ARHGAP23, ARHGAP8, ARHGDIB, ARHGEF1, ARID5B, ARL4C, ARLN, ARPC1B, ARTN, ASAP1, ASCL2, ASH1L, ASNS, ASPG, ASPM, ASS1, ATF1, ATF3, ATM, ATP11A, ATP1A2, ATP1A3, ATP1B3, ATP2A2, ATP2B1, ATP5F1D, ATP5MC2, ATP5PD, ATP5PF, ATP6V0A2, ATP6V1C2, ATP6V1D, ATP7A, ATP9B, ATXN10, ATXN2L, ATXN7L1, ATXN7L2, B3GALNT1, B4GALT1, BAALC, BAAT, BAD, BAIAP2, BAIAP2L1, BAIAP3, BANP, BARD1, BCAS2, BCL10, BCL11A, BCL2, BCL2L1, BCL2L15, BCL7A, BDKRB1, BDNF, BET1, BGN, BHMT, BHMT2, BIRC2, BIRC3, BLNK, BMAL1, BMI1, BMP1, BMP15, BMPR1B, BNIP3L, BOD1L1, BRF2, BRIP1, BRSK2, BST2, BTG1, BTG2, BTG3, BTK, BUB1B, BZW1, C10orf88, C11orf68, C12orf57, C16orf89, C1S, C1orf21, C1orf54, C3, C4BPA, C6orf89, C7, CA2, CA3, CAD, CADM3, CALM1, CALM2, CALM3, CALML3, CAMK2A, CAMK2D, CANT1, CAPG, CARD9, CASK, CASP1, CASP3, CASP4, CASP7, CAV2, CBX1, CBX7, CCDC6, CCDC85A, CCDC88C, CCHCR1, CCL17, CCL2, CCL23, CCN2, CCN4, CCNA2, CCND1, CCNF, CCNL1, CCP110, CCR1, CCR2, CCT5, CCT8, CD164, CD2, CD24, CD27, CD28, CD3G, CD40LG, CD55, CD83, CDC123, CDC34, CDC42BPG, CDC42EP4, CDC6, CDH1, CDIP1, CDK1, CDK16, CDK4, CDK5R1, CDK5R2, CDK5RAP2, CDKN1A, CDKN1B, CDKN2A, CDX2, CDY1, CDYL, CEACAM1, CEBPA, CEBPD, CEL, CELF2, CELSR2, CENPC, CENPF, CENPN, CENPO, CENPU, CEP295, CERS6, CETN3, CFAP263, CFB, CFHR1, CFLAR, CFP, CGREF1, CHID1, CHN1, CHPT1, CHRDL2, CHST2, CHST5, CHST7, CHST9, CIB2, CIMIP2B, CIRBP, CITED2, CKM, CKMT1B, CLASP1, CLASRP, CLCF1, CLCNKA, CLDN11, CLDN23, CLDN3, CLDN6, CLEC2B, CLEC2L, CLIC5, CLMN, CLP1, CLPTM1, CMTM6, CNN1, CNOT2, CNOT7, CNOT8, CNPY3, CNTFR, CNTNAP1, COCH, COL11A1, COL16A1, COL1A1, COL2A1, COL3A1, COL4A1, COL5A2, COL6A3, COL9A2, COP1, COPB1, COPS2, CORO1A, COX6B1, CP, CPD, CPEB3, CPLX1, CPNE8, CRAT, CREBL2, CRMP1, CRY2, CRYAB, CS, CSF1R, CSF2RA, CSMD3, CSNK1E, CSNK1G2, CSNK2A2, CSRNP2, CSRP1, CST6, CST7, CSTA, CSTB, CTBP2, CTDSP2, CTF1, CTH, CTNNA1, CTNND1, CTSC, CTSL, CTSO, CTTN, CUL1, CX3CL1, CX3CR1, CXCL10, CXCL6, CXCR2, CXXC5, CYB561, CYB5R3, CYP1B1, CYP26A1, CYP2B6, CYP2J2, CYP39A1, CYP3A5, CYP4F12, CYP4F2, CYP4F22, CYP4F3, CYP7B1, CYREN, CYTH2, DAB2, DAP, DAXX, DBN1, DBP, DCAF7, DCC, DCN, DCTD, DDAH1, DDAH2, DDIT3, DDIT4, DDX3X, DECR1, DEDD, DEFB4B, DENND1B, DGKA, DGKG, DHRS1, DHRS4, DHTKD1, DIMT1, DIPK2A, DKK3, DLG3, DLL3, DLX1, DMAC2, DMRT1, DMTN, DNAAF10, DNAI4, DNAJB4, DNAJB5, DNAJB9, DNAJC2, DNM2, DNMBP, DNMT1, DOCK2, DOCK3, DPH5, DPP4, DTL, DUS1L, DUS3L, DUSP10, DUSP16, DUSP2, DUSP5, DUSP6, DUSP7, DUT, DYNLT1, DYNLT5, DYRK4, DYSF, E2F3, E2F8, E4F1, EBNA1BP2, ECI2, EDN1, EDNRB, EEF1G, EEIG1, EEIG2, EFCAB10, EFEMP2, EFHD1, EFNB3, EFS, EGF, EGFR, EGLN1, EGR3, EHBP1, EI24, EIF1AX, EIF2B5, EIF4E2, EIF4EBP1, EIF5B, ELAVL2, ELAVL3, ELF3, ELFN2, ELK3, EMB, EME1, EML4, EMSY, ENG, ENO3, ENPP2, EPAS1, EPB41, EPB41L3, EPO, EPS8L2, ERBB2, ERBB3, ERCC1, ERCC6L2, EREG, ERH, ERMN, ETFA, ETFB, ETFDH, ETS1, ETS2, ETV4, EVX1, EXO1, EXOSC9, EXT1, EYA2, EZR, FABP1, FADS1, FAM107B, FAM13B, FAM171A1, FAM20C, FAM221A, FAM50B, FBN1, FBXO2, FBXO8, FBXW11, FDPS, FDXR, FERMT1, FFAR1, FGB, FGD2, FGF4, FGF6, FGF7, FGFR1, FGFR1OP2, FGFR4, FGG, FHL1, FHL3, FHOD3, FIBP, FIGNL1, FKBP2, FKBP5, FLT1, FMNL1, FMO2, FMOD, FN1, FOS, FOSL1, FOXO1, FOXP2, FRY, FRYL, FSCN1, FST, FTCD, FXYD7, FYB1, FZD7, FZD9, G3BP1, GABPA, GABRA2, GABRA3, GABRG2, GABRP, GADD45A, GADD45B, GAGE7, GALC, GALE, GALNT1, GALNT10, GALNT2, GAPDH, GAS2, GAS7, GATA3, GATAD2B, GATM, GBP1, GBP4, GCG, GCLC, GCLM, GCSH, GDA, GDF15, GDI2, GDNF, GEM, GET4, GFOD1, GFPT2, GGA2, GGH, GHSR, GID4, GIMAP4, GINS1, GIPC2, GJA3, GJB1, GLCCI1, GLIPR1, GLO1, GLRX, GLUL, GNA15, GNAI1, GNAI2, GNAS, GNB4, GNB5, GNG12, GNG13, GNG2, GNPDA1, GNS, GOLGA1, GOLGA4, GPBAR1, GPD1, GPHN, GPLD1, GPM6B, GPNMB, GPR4, GPRC5A, GPX4, GPX7, GRB7, GREM1, GRIA2, GRM2, GRN, GRPEL2, GSAP, GSE1, GSN, GSTA1, GSTA2, GSTM1, GSTM2, GSTM4, GSTO1, GSTO2, GTF2F2, GTF3A, GTF3C1, GTF3C2, GUCY1A1, GZMK, H1-0, H1-6, H1-7, H2AC14, H2AC18, H2AC20, H2AC6, H2AC8, H2AX, H2AZ1, H2BC12, H2BC12L, H2BC21, H2BC5, H3C2, H4C13, H4C3, H4C4, HACD1, HADH, HAUS1, HBB, HBP1, HCFC1, HCK, HDAC2, HDAC3, HDGFL1, HELB, HEMGN, HERPUD1, HIC1, HJURP, HK2, HLA-DMB, HLA-DPA1, HLA-DQB1, HLA-DRA, HLA-DRB1, HLF, HLX, HMGA1, HMGA2, HMGCR, HMGCS1, HMGCS2, HMGN3, HMMR, HMOX1, HNRNPA2B1, HNRNPAB, HNRNPC, HNRNPH1, HNRNPL, HNRNPM, HNRNPUL1, HOPX, HOXA10, HOXA3, HOXB13, HOXB5, HPX, HRAS, HRH1, HS3ST3B1, HSD11B1, HSD11B2, HSP90AB1, HSPA6, HSPA8, HSPD1, HSPG2, HSPH1, HTATSF1, ICA1, ICAM1, ICAM3, ID1, ID2, IDH1, IDI1, IER2, IER3, IFI27, IFI35, IFI44L, IFIT1, IFIT2, IFNA2, IFNA4, IFNA8, IFNGR1, IFT122, IFT25, IFT57, IFT80, IGF1, IGF2BP3, IGFALS, IGFBP1, IGFBP3, IGFBP4, IGFBP5, IGFBP7, IGHMBP2, IGSF6, IKBIP, IKBKB, IKBKG, IL10RA, IL12RB1, IL12RB2, IL13RA2, IL15RA, IL17D, IL18, IL18BP, IL1R2, IL1RN, IL2RG, IL3RA, IL5, IL6R, IL6ST, ILK, IMPA2, IMPDH1, ING2, ING5, INHBA, INHBB, INHBE, INO80C, INSIG1, IQGAP3, IQSEC3, IRAG2, IRF1, IRF2BP2, IRF9, IRS1, IRS2, ISCU, ITGA1, ITGA10, ITGA5, ITGA6, ITGAM, ITGB2, ITGB3, ITGB4, ITGB5, ITGB6, ITGB8, ITK, ITPR1, ITPR2, IVD, JAG2, JAK2, JAK3, JMJD1C, JMJD6, JPT1, JUNB, JUP, KAT2B, KAT6A, KBTBD2, KCNE2, KCNH2, KCNJ15, KCNJ2, KCNJ4, KCNK1, KCNK10, KCNN4, KCNQ5, KCNV1, KCTD11, KDELR3, KDM4A, KDM6B, KIAA0040, KIAA0930, KIF11, KIF20A, KIF21B, KIF23, KIF2C, KIF3B, KIFC3, KISS1, KITLG, KLC1, KLF10, KLF15, KLF4, KLF5, KLF6, KLF9, KLHL7, KLK10, KLRC3, KLRD1, KLRF1, KMT5A, KNG1, KNSTRN, KRAS, KRT10, KRT20, KRT23, KRT4, KRT6A, KRT81, KYNU, L1CAM, LAD1, LAMA2, LAMB2, LAMB3, LAMC1, LARP4, LAS1L, LCK, LCLAT1, LCMT1, LCN1, LCN2, LCP1, LCP2, LCT, LDHB, LENG8, LEPROTL1, LETM1, LGALS1, LGALS3, LGALS8, LGALS9, LIF, LIG1, LIMK1, LINS1, LIPG, LMNA, LMNB1, LMO4, LONRF2, LPAR3, LPCAT2, LRCH1, LRFN4, LRP3, LRPAP1, LRRN1, LRRTM4, LSM5, LSP1, LY6D, LYPD5, LYPLA1, LYSMD4, MACF1, MAD1L1, MAD2L1, MAF1, MAFF, MAN1A1, MAN2A1, MAP1LC3B, MAP2, MAP2K2, MAP2K3, MAP2K4, MAP2K7, MAP3K1, MAP3K6, MAP3K7, MAP4, MAP4K5, MAPK1, MAPK11, MAPK14, MAPK6, MAPK8IP2, MAPK9, MAPKAP1, MAPKAPK3, MAPRE3, MARCKS, MARK3, MATK, MATR3, MB, MB21D2, MBD3, MBNL2, MBOAT7, MCCC2, MCL1, MCM2, MCM3, MCM4, MCM6, MCM7, MDK, MEAK7, MECOM, MED13L, MED17, MED21, MEI1, MELK, MERTK, METAP1, MFGE8, MGAT1, MGST2, MGST3, MIA2, MICB, MKI67, MKLN1, MKNK2, MKRN1, MLF1, MLXIP, MMD, MMP10, MMP13, MMP2, MMP8, MOB2, MOV10, MOXD1, MPHOSPH8, MPPED2, MRAS, MRGBP, MRPL11, MRPL44, MRPS5, MS4A6A, MSC, MSH2, MSH3, MSI1, MSI2, MSMO1, MSRB2, MSX2, MT-CO2, MT-ND4L, MT1E, MT1G, MT1H, MT1HL1, MT1X, MTHFD1, MTHFD2L, MUTYH, MX1, MXI1, MYADM, MYBL2, MYC, MYD88, MYH3, MYH9, MYL11, MYLIP, MYO16, MYO5A, MYOM1, NAA30, NAP1L2, NAP1L4, NAV3, NBEAL2, NBN, NCAPG, NCAPH, NCK2, NCKAP1L, NCOA1, NCOA3, NDC1, NDN, NDRG1, NDUFA6, NDUFB4, NDUFB6, NDUFB8, NEBL, NEDD4L, NEFM, NEK7, NENF, NFATC1, NFATC3, NFATC4, NFIL3, NFIX, NFKBIA, NFU1, NHERF1, NID1, NIPAL3, NIPSNAP1, NKAIN1, NME2, NMT1, NNMT, NOG, NOP14, NOP53, NOP58, NOS3, NPC2, NPEPPS, NPM1, NPNT, NPTX2, NQO1, NR0B1, NR1D1, NR1H2, NR2F6, NR3C1, NR4A1, NR4A2, NR4A3, NRAS, NRN1, NRXN3, NSUN4, NT5C3B, NT5E, NTM, NTPCR, NTRK1, NTRK2, NTSR2, NUDT11, NUDT2, NUDT21, NUP133, NUP188, NUP205, NUP54, NUP58, NUPR1, NUSAP1, NXPH2, OAS1, OAS2, OAT, OCLN, ODAM, OGG1, OGN, OIP5, OLR1, OPHN1, OPTN, OR7C1, OR9A4, OSBPL10, OSBPL1A, OSBPL9, OSGIN2, OSMR, OSTC, OSTF1, OTP, PAG1, PAICS, PAK1, PARD6B, PAX6, PBX3, PCDH9, PCDHB6, PCIF1, PCK1, PCNA, PDCD4, PDE3B, PDE4D, PDGFA, PDGFB, PDGFC, PDHA2, PDK1, PDLIM5, PDPK1, PDPN, PDS5B, PDXK, PEA15, PECAM1, PEG3, PELI1, PEX11A, PFAS, PFDN2, PFKL, PGF, PGK1, PGM2, PGR, PGS1, PHF10, PHF20, PHF3, PHGDH, PHKA1, PHLDA1, PIDD1, PIEZO1, PIGM, PIGQ, PIGZ, PIK3C2B, PIK3CA, PIK3CB, PIK3CD, PIK3CG, PIK3R1, PIKFYVE, PIM2, PITPNA, PITRM1, PJA1, PKDCC, PKMYT1, PKP2, PLA2G1B, PLA2G4A, PLAGL1, PLAT, PLBD1, PLCB1, PLCB4, PLCG1, PLCXD1, PLCXD2, PLEC, PLEKHF1, PLEKHO1, PLIN2, PLIN3, PLOD1, PLPP5, PLSCR1, PLSCR3, PLXNA1, PM20D2, PML, PNN, PNPLA2, POGLUT2, POLA2, POLB, POLD1, POLE, POLR2F, POLR2G, POLR2K, POMT2, POU5F1, PPFIBP1, PPFIBP2, PPL, PPP1CC, PPP1R3F, PPP2R3A, PPP2R5D, PPRC1, PRAC1, PRDM13, PRDM9, PRDX1, PRELID3B, PREX1, PRF1, PRIM1, PRKAA1, PRKACB, PRKACG, PRKAR1A, PRKAR2A, PRKCA, PRKCD, PRKCQ, PRKD1, PRKG2, PRKRA, PRLR, PRPF38A, PRPS1, PRR11, PRRT3, PRSS12, PRSS23, PSMA1, PSMA7, PSMA8, PSMB10, PSMB2, PSMB5, PSMB6, PSMB7, PSMB8, PSMC1, PSMC4, PSMD10, PSMD11, PSMD13, PSMD5, PSMD6, PSMD7, PSME1, PSME2, PSME4, PSMG1, PSTPIP1, PTBP2, PTEN, PTGDS, PTH1R, PTK2, PTK2B, PTP4A2, PTPA, PTPN1, PTPN13, PTPRH, PTPRK, PTTG1, PURA, PVR, PWWP3B, PYDC1, PYGB, PYGM, QSOX1, RAB26, RAB2A, RAB3B, RAB5C, RAC2, RAD51, RAD52, RAD9A, RAE1, RAI2, RALA, RALB, RALGPS1, RAP1A, RAP2B, RAPGEF1, RAPGEF3, RAPGEF6, RASD1, RASSF2, RASSF4, RB1, RBBP4, RBBP8, RBM3, RBM6, RBMX, RBPJL, RBPMS, RCBTB2, RCC1, RCC2, RCN2, RDH5, RDX, REC8, RELA, REXO2, RFC1, RFC2, RFC3, RFC4, RFTN2, RFWD3, RGL2, RGMB, RGS4, RGS9BP, RHD, RHOA, RHOG, RHOH, RHOT2, RIF1, RIOX1, RIPK2, RIPOR2, RIT1, RMDN1, RND1, RNF187, RNF19B, RNF213, RNF5, RNF7, RNH1, ROR1, RORC, RPA1, RPH3A, RPL15, RPL18, RPL23, RPL23A, RPL24, RPL27, RPL27A, RPL3, RPL31, RPL8, RPP30, RPRM, RPS13, RPS14, RPS23, RPS24, RPS25, RPS27A, RPS3A, RPS6KA3, RRAGA, RRAGD, RRBP1, RRM2, RSPRY1, RTN1, RWDD1, RWDD3, RXYLT1, S100A10, S100A11, S100A12, S100A16, S100A6, S1PR3, SAA4, SAE1, SALL4, SAMD1, SAP18, SAT1, SATB1, SBDS, SBSPON, SCN4A, SCNN1A, SCP2, SDC1, SDC2, SDC3, SDCCAG8, SDF2, SDHAF1, SEC61A1, SEC61A2, SEC61B, SEL1L3, SELENBP1, SELENOP, SELL, SELPLG, SEMA3B, SEMA3F, SEMA5A, SEMA7A, SERBP1, SERPINB6, SERPINB8, SERPIND1, SERPING1, SERPINI1, SERTAD4, SESN1, SETBP1, SF1, SFN, SFPQ, SFT2D1, SFXN3, SFXN4, SFXN5, SGPL1, SH3GL2, SH3TC2, SHANK2, SIAH2, SIK1, SIPA1L1, SKIC3, SKIC8, SKIL, SKP1, SLAMF7, SLAMF8, SLC12A4, SLC12A6, SLC16A1, SLC16A7, SLC1A2, SLC24A3, SLC25A13, SLC25A40, SLC25A5, SLC26A3, SLC26A9, SLC2A2, SLC2A3, SLC2A4, SLC35A2, SLC35B2, SLC35E4, SLC38A2, SLC39A1, SLC39A13, SLC3A1, SLC41A3, SLC44A1, SLC48A1, SLC5A1, SLC5A6, SLC66A3, SLC67A2, SLC6A12, SLC6A15, SLC75A1, SLC7A1, SLC7A5, SLC7A7, SLCO3A1, SLFN13, SLIT2, SLK, SMAD3, SMARCA5, SMARCE1, SMG1, SMOX, SMPD4, SNRK, SNRNP70, SNRPB2, SNTB2, SNX6, SNX8, SNX9, SOCS5, SOD2, SOX2, SP1, SP5, SPAG7, SPARC, SPAST, SPATC1, SPC24, SPG11, SPHK2, SPIRE2, SPOP, SPPL2B, SPRR3, SPRY2, SPTBN1, SPTLC1, SQSTM1, SRC, SRD5A3, SREBF1, SRGAP2, SRM, SRP9, SRSF1, SRSF10, SRSF11, SRSF7, SSB, SSX3, ST3GAL6, ST8SIA4, STAB1, STAG3, STARD4, STAT3, STAT6, STC2, STEAP1B, STIP1, STK39, STS, STX4, STX7, STXBP1, STXBP5, SUCLA2, SUFU, SULT2B1, SULT4A1, SUOX, SUPT6H, SUSD6, SVIL, TAF11, TAGLN2, TAMM41, TANC2, TAPBP, TAS2R46, TATDN2, TBC1D31, TBC1D7, TBC1D8, TBL1XR1, TBX5, TC2N, TCAP, TCF7, TCIM, TCOF1, TDRD7, TEAD1, TEK, TEKT2, TEP1, TERF1, TERF2IP, TERT, TES, TEX10, TEX36, TFAM, TFDP2, TFEC, TGFB2, TGFBR1, TGFBR2, TGM1, TGM2, THBS1, THEM6, THOC5, TIMCC, TIMM23, TIMM9, TIMP3, TJP2, TLE2, TLE3, TLL1, TLR1, TM4SF18, TM7SF3, TMBIM4, TMED3, TMEM126B, TMEM219, TMEM223, TMEM45A, TMEM50B, TMEM87A, TMPRSS2, TMSB10, TMX4, TNC, TNF, TNFAIP2, TNFAIP3, TNFAIP8, TNFRSF10B, TNFRSF21, TNFRSF6B, TNFSF10, TNFSF4, TNFSF9, TNIP1, TNK2, TNS1, TOMM20, TOPBP1, TOR1A, TOX2, TP53, TP53INP1, TPM1, TPR, TPT1, TPTE2, TRAF1, TRAF2, TRAF3, TRAF7, TRAM2, TRIM14, TRIM33, TRIM36, TRMT11, TRPA1, TRPM2, TRRAP, TSC1, TSC22D1, TSC22D2, TSHZ3, TSPAN1, TSPAN13, TSPO, TTC3, TTC39A, TTR, TUBA1A, TUBA1B, TUBB1, TUBD1, TUBG1, TUBGCP5, TWIST1, TXNDC11, TXNIP, TXNRD1, TXNRD3, TYK2, TYMS, UBA52, UBA6, UBA7, UBALD2, UBE2C, UBE2D3, UBE2S, UBE2V2, UBFD1, UBL4A, UBTD2, UCK2, UGT1A4, UGT2B7, UNC13B, UNCX, UPB1, UPK2, UPK3A, UQCR10, UQCRB, UQCRHL, URB2, UROC1, USF2, USP1, USP12, USP54, USP7, UXT, VAMP4, VAMP8, VAPB, VAV1, VAV3, VCAM1, VCAN, VDAC1, VEGFA, VEGFC, VIM, VNN1, VPS26C, VSIG10, VWA5A, WASF3, WASL, WBP11, WBP1L, WDFY3, WDR5, WDR62, WFS1, WNK1, WNT1, WNT2, WT1, WTAP, XAF1, XAGE1B, XIRP2, XPO1, XPOT, XRCC5, XRN1, YBX1, YEATS2, YES1, YIPF6, YPEL3, YPEL5, YWHAB, ZBTB16, ZCCHC24, ZDHHC11, ZDHHC14, ZDHHC3, ZDHHC9, ZFP36, ZFP90, ZFYVE16, ZG16, ZIC1, ZKSCAN1, ZNF14, ZNF22, ZNF292, ZNF331, ZNF473, ZNF558, ZNF582, ZNF605, ZNF616, ZNF668, ZNF740, ZNF823, ZNF830, ZNRD2, ZNRF2, ZSCAN16, ZSCAN18, ZSCAN5A

Column: ADVS-8-2101458-s006.xlsx-S_Table_8_1_TCGA-Unnamed_63
Caption: Supporting Table 8.1  Click here for additional data file
Genes (1760): A1CF, AADAC, AARS1, ABAT, ABCA7, ABCA8, ABCC5, ABCD4, ABCE1, ABCF2, ABHD2, ABI3BP, ABL1, ACACB, ACAP2, ACHE, ACKR3, ACP5, ACSM1, ACTA2, ACTB, ACTC1, ACTG1, ACTN1, ACTN2, ACVR1B, ACY1, ADAM10, ADAM12, ADAM22, ADAM23, ADCY7, ADCY9, ADCYAP1R1, ADD1, ADD3, ADGRF5, ADGRG1, ADGRL3, ADH1A, ADM, ADRA1A, AFF2, AFP, AGAP4, AGAP6, AGPS, AGT, AHCYL2, AHI1, AHSA1, AIMP2, AK2, AKR1B1, AKR1C2, AKR1C3, AKT1, ALAS2, ALCAM, ALDH18A1, ALDH1A3, ALDH3A1, ALDH3B2, ALG6, ALOX15B, AMBP, AMIGO2, ANAPC1, ANGPT2, ANGPTL2, ANGPTL4, ANKH, ANKRD1, ANO4, ANTKMT, ANXA1, ANXA2, ANXA4, ANXA5, AOX1, AP5S1, APAF1, APC, APLNR, APMAP, APOBEC3G, APOC1, APOC3, APOE, AQP1, AQP3, AQP4, ARAP1, AREG, ARF6, ARFGAP3, ARHGAP1, ARHGAP29, ARHGAP32, ARHGDIG, ARHGEF2, ARHGEF25, ARID1B, ARID4A, ARIH2, ARK2N, ARL2, ARL3, ARL6IP1, ARMCX6, ARNT2, ARPC3, ART3, ASL, ASNS, ASPH, ASPM, ASRGL1, ATF2, ATF5, ATF7IP, ATG16L2, ATG4D, ATOH8, ATP11B, ATP13A3, ATP1A3, ATP1B1, ATP2A3, ATP4A, ATP5F1A, ATP5MC2, ATP5MF, ATP5MJ, ATP6V0A2, ATP6V1A, ATP6V1C1, ATP6V1G1, ATP6V1H, ATP7A, ATP7B, ATR, AXIN1, B2M, BAAT, BACE2, BAK1, BAZ1A, BAZ2B, BBOX1, BCHE, BCL10, BCL2A1, BCL7B, BCLAF1, BDKRB2, BEX1, BHLHE40, BID, BLM, BMP1, BMP2, BMP5, BMPER, BMS1, BNIP3L, BOC, BOD1L1, BPHL, BRAF, BSDC1, BSG, BST1, BTRC, BUB1, BUB1B, BUD23, BUD31, C10orf67, C12orf60, C1QB, C1QTNF1, C1R, C1S, C1orf216, C1orf53, C3AR1, C5AR2, C8A, CA12, CA3, CABP1, CABYR, CACNA1S, CALML3, CALML5, CAMK2B, CAMK2D, CAMK2G, CAMSAP3, CAPNS2, CARD11, CASP12, CASP3, CASP4, CASP8, CASP9, CAV1, CAVIN2, CBLC, CBX3, CCDC43, CCK, CCKBR, CCL20, CCL24, CCL7, CCN1, CCN2, CCN4, CCNA1, CCNB1, CCNC, CCND1, CCND2, CCNE2, CCNF, CCNO, CCT2, CCT3, CCT4, CCT8, CD164, CD247, CD248, CD302, CD34, CD4, CD44, CD47, CD48, CD52, CD63, CD84, CD93, CDC16, CDC25B, CDC25C, CDC37L1, CDC45, CDC6, CDCA5, CDCA7, CDH1, CDK2, CDK6, CDK7, CDK9, CDKN1A, CDKN1B, CDKN2B, CDKN3, CDS1, CDS2, CDSN, CEACAM6, CEBPD, CENPO, CEP126, CEP68, CEP76, CFAP410, CFB, CFH, CFTR, CGRRF1, CHAC2, CHGB, CHORDC1, CHRNB3, CHST1, CHST3, CHST5, CHST7, CHUK, CIAO2B, CIAO3, CIMAP1B, CITED2, CKAP2, CKMT1B, CKMT2, CKS1B, CKS2, CLC, CLDN11, CLDN12, CLDN22, CLEC2D, CLEC3A, CLEC3B, CLGN, CLIP4, CLN3, CLNK, CLTB, CMPK2, COA5, COL11A1, COL13A1, COL15A1, COL19A1, COL1A1, COL2A1, COL3A1, COL4A1, COL4A5, COL5A1, COL6A3, COL8A1, COL9A1, COPS8, CORO1A, COX6A1, COX6A2, COX7B2, CPA3, CPA5, CPB2, CPM, CPSF1, CPT1A, CR1, CRACD, CREB1, CREB3L2, CREBBP, CREM, CRIP1, CRISP2, CRYAA, CRYBG2, CSF1, CSF2RA, CSF2RB, CSF3R, CSH2, CSN1S1, CSN3, CSNK1A1, CSNK1E, CST7, CSTA, CSTF1, CTDSP2, CTNNA1, CTNNA3, CTNND2, CTPS1, CTR9, CTSA, CTSB, CTSH, CTSL, CUL1, CUL5, CX3CR1, CXADR, CXCL1, CXCL11, CXCL13, CXCL3, CXCL8, CXCR1, CXCR2, CYFIP2, CYP1A1, CYP27A1, CYP2F1, CYP4F3, CYP51A1, DAB2, DALRD3, DAP3, DAPK2, DAPP1, DARS1, DAXX, DCC, DCK, DCPH1, DCT, DCX, DDB1, DDIT3, DDIT4, DDR1, DDX1, DDX11, DDX47, DEF6, DENND1B, DENND4B, DENND5B, DEPP1, DEPTOR, DERL2, DESI1, DGKB, DGKI, DGKQ, DGLUCY, DGUOK, DHCR24, DHRS2, DHX35, DHX58, DIO2, DLD, DLGAP5, DLK1, DMBT1, DNA2, DNAAF5, DNAJA1, DNAJA4, DNAJB11, DNAJC3, DNTT, DOCK4, DOCK7, DOK1, DOP1A, DPH3, DPP3, DR1, DRC5, DSP, DST, DTNBP1, DUSP12, DUSP2, DUSP3, DUSP6, DUSP7, DUT, DYNC1LI2, DYNLL1, EBI3, EBP, ECHDC2, ECHS1, EDC4, EFNA1, EFNA4, EFNB2, EGLN1, EGLN3, EGR2, EHD2, EHD4, EHHADH, EI24, EID2, EIF3A, EIF4A1, EIF4A2, EIF4A3, EIF4B, EIF4E, EIF4H, EIF5, ELANE, ELN, ELOVL5, ELOVL6, EMC4, EMC7, EMD, EML1, EMP1, ENG, ENKD1, ENOPH1, ENPP5, ENTPD8, EPB41L3, EPC2, EPHX1, EPHX2, EPS8, ERCC5, ERLIN1, ETFA, ETFDH, ETNK2, ETS2, ETV3, EVL, EXOSC4, EXPH5, EYA1, EZH2, EZR, F11R, F2RL1, FABP2, FABP3, FABP5, FADD, FADS1, FAF1, FAIM, FAM110A, FAM110B, FAM111A, FAM135A, FAM149B1, FAM234B, FAM50B, FAM8A1, FANCI, FARP2, FAS, FASN, FBLIM1, FBLN2, FBN1, FBN2, FBXO17, FBXW8, FCER1A, FCER1G, FCGRT, FDFT1, FDXR, FERMT2, FGD1, FGF12, FGF2, FGF20, FGF23, FGF3, FGF6, FGFR1OP2, FGFR3, FGL2, FGR, FHIP2A, FHL1, FIG4, FILIP1, FKBP1B, FLNB, FLOT1, FLT4, FMN2, FMO3, FN1, FNBP1, FNDC1, FNIP1, FOS, FOSB, FOXJ2, FPR1, FREM2, FST, FUBP3, FUS, FXN, FXYD3, FYB1, FZD7, G0S2, G6PC1, G6PC2, G6PD, GAB1, GABARAPL1, GABPB2, GABRA1, GABRA4, GABRG3, GALNT3, GALNT7, GAPDH, GAS6, GAST, GATA1, GATA3, GATM, GBA2, GBP2, GBP7, GCH1, GCKR, GDF1, GDI1, GDPD2, GDPD5, GFI1, GGNBP2, GGT5, GIMAP6, GIPC1, GJA1, GJA4, GJA8, GJB2, GJD2, GLDC, GLIPR2, GMPPA, GMPR2, GNA12, GNAI1, GNAI2, GNAZ, GNG12, GNG13, GNG2, GNLY, GOLGA2, GOLGA8B, GOT2, GPAM, GPAT2, GPAT4, GPATCH4, GPC1, GPD1, GPD1L, GPR183, GPR20, GPRIN3, GPS1, GPSM1, GPSM2, GPSM3, GPX1, GRAMD2B, GRB2, GREB1, GRIA2, GRIN1, GRIN2B, GRM3, GSDME, GSK3A, GSK3B, GSKIP, GSPT2, GSTA4, GSTM1, GSTM2, GSTM5, GSTT2, GTF2H1, GTF2IRD2B, GUCY1B1, GUCY2D, GYG1, H2AC20, H2AC4, H2AC6, H2AX, H2AZ1, H2BC11, H2BC13, H2BC15, H2BC17, H2BC21, H2BC5, H3-3B, H3C6, H4C1, H4C15, H4C4, HAAO, HABP2, HACD2, HACD3, HADHB, HBA1, HBQ1, HCFC1R1, HCLS1, HDC, HEBP2, HEPACAM, HERC4, HERPUD1, HES1, HGF, HIBCH, HINT3, HK1, HKDC1, HLA-C, HLA-DOA, HLA-DPB1, HLA-DRA, HLA-DRB4, HLF, HMG20B, HMGA1, HMGA2, HMGB1, HMGCR, HMGCS1, HMGN5, HNRNPA0, HNRNPA2B1, HNRNPD, HOPX, HOXA3, HOXA9, HOXB2, HOXB3, HOXC4, HOXC8, HOXD10, HPDL, HPGD, HPRT1, HPSE, HRAS, HS3ST4, HSD17B11, HSDL2, HSP90AA1, HSP90B1, HSPA14, HSPA4, HSPA6, HSPA8, HSPB1, HSPG2, HTATIP2, HTR3B, ICAM1, ICAM5, ID2, ID3, IDH3G, IDI1, IFI16, IFI30, IFI44L, IFIT1, IFIT2, IFITM1, IFITM3, IFNGR2, IGF2BP2, IGFBP2, IGFBP5, IGFBP6, IGFBP7, IGFL1, IGLL1, IKBKB, IL10, IL15RA, IL17C, IL17RB, IL19, IL1R1, IL3, IL32, IL6ST, IL7R, ILF3, IMPA2, ING1, INHBB, INPP4B, INPP5K, INS, INSIG1, INSIG2, INSL5, IQGAP3, IRAK1, IRAK4, IRGM, IRX2, ISG15, ISG20, ISYNA1, ITGAL, ITGB1BP2, ITGB2, ITGB3, ITGB4, ITGB7, ITGB8, ITIH3, ITPR2, ITPR3, ITSN1, IVNS1ABP, JAG1, JAG2, JARID2, JHY, JPH2, JPH3, JUN, JUND, JUP, KANK2, KAT2B, KATNA1, KCNA4, KCNC2, KCND3, KCNE5, KCNIP3, KCNJ1, KCNJ14, KCNJ15, KCNJ16, KCNJ8, KCNMB2, KCNQ5, KDELR1, KDM4B, KIAA2013, KIF14, KIF1A, KIF1B, KIF20A, KIF6, KLF10, KLF15, KLF6, KLHDC2, KLK10, KNL1, KNOP1, KPNA4, KRAS, KRT2, KRTCAP2, LAMA2, LAMA3, LAMA4, LAMB1, LAMC1, LAPTM4B, LARGE2, LARP7, LCK, LCP2, LDHA, LDHB, LDLRAD3, LEF1, LEMD2, LEPROT, LHX2, LHX9, LILRB5, LIMA1, LIN28A, LIN7C, LITAF, LKAAEAR1, LMAN1, LMNA, LMNB1, LMNB2, LPAR3, LPCAT4, LPIN2, LRRC37A3, LRRC8E, LRRFIP1, LRRTM3, LSM2, LSM6, LTB, LVRN, LYPLA1, MACIR, MACO1, MAD2L1, MAFF, MAGEA2, MALL, MALSU1, MAN1B1, MAN2A1, MANBA, MANF, MAP1B, MAP1LC3B, MAP2K1, MAP2K5, MAP2K6, MAP2K7, MAP3K13, MAP3K5, MAP3K7CL, MAP7, MAPK1, MAPK10, MAPK11, MAPK12, MAPK1IP1L, MAPK6, MAPK9, MARCKS, MAT2A, MAT2B, MBP, MCM10, MCM2, MCM5, MCM7, MCPH1, MDM2, MDM4, ME1, MED1, MED10, MED12, MED16, MED24, MED25, MEF2C, MEGF8, MEGF9, MEIS1, MELK, MEST, MET, METRN, MFGE8, MFSD1, MGME1, MGST2, MICAL1, MICAL2, MICB, MID1, MKI67, MKRN3, MLC1, MLH3, MLLT11, MLXIP, MMP2, MMP3, MMP7, MOCS2, MORC1, MPP7, MPZL2, MRC2, MRI1, MRPL37, MRPL48, MRPL58, MRPS34, MS4A4A, MS4A7, MSC, MSTN, MT-ND5, MT2A, MTERF2, MTIF2, MTMR11, MTMR12, MTPAP, MTX2, MUC17, MUC5B, MUCL1, MUTYH, MX1, MX2, MXI1, MYB, MYBL2, MYD88, MYF6, MYL11, MYLK, MYO5C, MYO6, MYO9B, MYOZ2, NACA, NAP1L1, NAP1L3, NAPA, NARF, NBL1, NBN, NCAPD3, NCAPH, NCBP1, NCBP2, NCF2, NCOA1, NDE1, NDRG1, NDST1, NDUFB5, NDUFB9, NEDD9, NEK1, NEU1, NEUROG1, NEXN, NFATC2, NFIB, NFIL3, NFIX, NFKB1, NFKBIA, NFS1, NGB, NGLY1, NHERF1, NHSL1, NIN, NKD1, NKX3-1, NLRC5, NMD3, NME1, NNT, NOL4L, NOP10, NOP56, NOTCH2, NOTCH3, NOXA1, NPEPPS, NPM3, NPR3, NR1D1, NR1I3, NR2E3, NR2F2, NR4A1, NR4A2, NRAS, NRBP2, NRDE2, NREP, NRG1, NRIP1, NSDHL, NSMAF, NT5C3B, NTRK2, NUCB1, NUCKS1, NUDT11, NUP155, NUP62CL, NUSAP1, OAS2, OAT, ODC1, OLR1, OPN5, OR2Y1, OR8B4, ORAI1, ORC1, OSBPL3, OSBPL5, PAFAH1B1, PAG1, PAICS, PAK1, PAK1IP1, PAM, PARPBP, PAWR, PBK, PBX1, PCBP3, PCDH17, PCDH19, PCDH7, PCDH9, PCK2, PCLAF, PCLO, PCNA, PCOLCE2, PCSK1N, PDE4DIP, PDE7A, PDE9A, PDGFA, PDGFC, PDK1, PDLIM4, PDX1, PEBP1, PECAM1, PELP1, PER2, PERP, PEX11B, PEX5L, PFAS, PFKFB3, PFKP, PFN1, PGAP3, PGBD5, PGPEP1, PGPEP1L, PHACTR2, PHB2, PHIP, PHLDA1, PHLDB2, PI15, PICALM, PIERCE1, PIK3CA, PIK3CB, PIK3IP1, PIK3R1, PIK3R2, PIK3R3, PIM1, PINK1, PIP5K1C, PISD, PITX2, PKD2, PLA2G2F, PLA2G4E, PLA2G7, PLAAT3, PLAGL1, PLAT, PLAU, PLCG2, PLCL1, PLCXD2, PLEKHA1, PLEKHM1, PLG, PLIN2, PLIN3, PLK2, PLK3, PLP2, PLPP3, PLSCR1, PMF1, PMP22, PNKD, PNP, POC1A, POLE2, POLR2A, POLR2B, POLR2G, POLR2H, POLR2L, POLR3K, POLRMT, POM121, PON3, POU3F2, POU3F3, POU4F1, PPA2, PPFIA4, PPIA, PPP1CB, PPP1R10, PPP1R12A, PPP1R2, PPP1R3C, PPP2CA, PPP2R5C, PPP2R5D, PPP3CA, PPP3CB, PPTC7, PRC1, PRDM16, PRDX2, PRICKLE1, PRKAA2, PRKAB2, PRKACA, PRKACB, PRKACG, PRKAG2, PRKAR1B, PRKAR2A, PRKAR2B, PRKCB, PRKDC, PRKN, PRKRA, PRKX, PRL, PRLR, PRMT6, PRPF3, PRRX2, PRSS1, PRSS21, PRSS8, PSD3, PSENEN, PSIP1, PSMA2, PSMA5, PSMA6, PSMB1, PSMB3, PSMB5, PSMB6, PSMB8, PSMB9, PSMC1, PSMC2, PSMC3, PSMC5, PSMD11, PSMD12, PSMD4, PSMD7, PSMD8, PSME1, PSME2, PSMF1, PTEN, PTGDS, PTGER2, PTGFRN, PTGS1, PTGS2, PTH2R, PTHLH, PTK2B, PTMA, PTMS, PTN, PTP4A2, PTPN11, PTPN13, PTPN2, PTPN22, PTPN3, PTPRE, PTPRN, PTPRO, PTTG1, PTX3, PUDP, PXDN, PYCR3, QKI, RAB11FIP4, RAB14, RAB17, RAB26, RAB27B, RAB32, RAB4A, RAB8A, RABEP2, RABGAP1L, RAC1, RACGAP1, RAD21, RAD51B, RAD51C, RAF1, RANBP1, RANBP6, RAPGEF1, RAPGEF3, RAPSN, RBBP6, RBL1, RBM14, RBM25, RBM28, RBMX, RBP1, RC3H2, RCAN2, REC8, RECK, RELA, RELL1, REXO2, RFC3, RFC4, RFTN1, RGS1, RGS2, RGS20, RGS4, RGS5, RHOA, RHOB, RHOD, RHOF, RHPN1, RIGI, RIN1, RIOK3, RIOX1, RIPK1, RIPOR2, RLIM, RLN1, RNASEH2A, RND3, RNF152, RNF5, RNH1, ROCK1, RPA1, RPL17, RPL18, RPL18A, RPL30, RPL31, RPL35A, RPL37A, RPL4, RPL5, RPL9, RPLP1, RPS26, RPS27A, RPS4X, RPS6KA2, RPS6KA5, RPS6KB1, RPS8, RRAD, RRM2, RRM2B, RSPO3, RTN2, RUBCN, RUSC2, RXRG, S100A10, S100A2, S100A3, S100A9, S100P, SAA1, SAA2, SACK1G, SAMHD1, SAP18, SART3, SAT1, SAXO5, SBSN, SCAMP1, SCHIP1, SCN8A, SCNN1A, SCP2, SCRN3, SDC4, SDR39U1, SEC11A, SEC24A, SEC63, SECTM1, SEL1L, SELENBP1, SELENOP, SELL, SEMA3D, SEMA4A, SEMA4B, SERF1A, SERINC1, SERPINB1, SERPINB3, SERPINB4, SERPINB5, SERPINB6, SERPINF1, SF3A1, SFN, SFPQ, SFR1, SFRP1, SGCB, SGCD, SGCE, SGCG, SGO2, SGTB, SH2D3A, SH3D19, SHC1, SHCBP1, SIPA1L1, SIRT3, SKP2, SLAIN2, SLC15A2, SLC16A1, SLC16A2, SLC16A3, SLC19A2, SLC1A3, SLC1A4, SLC1A6, SLC20A1, SLC25A1, SLC25A20, SLC25A27, SLC25A37, SLC25A5, SLC29A3, SLC2A3, SLC35D1, SLC38A1, SLC38A2, SLC39A1, SLC39A6, SLC3A2, SLC43A2, SLC44A1, SLC46A3, SLC5A3, SLC5A6, SLC66A3, SLC6A12, SLC6A15, SLC6A8, SLC7A6, SLC7A7, SLCO2B1, SLCO3A1, SLFN12L, SMAD4, SMAGP, SMARCA5, SMC1A, SMC4, SMC5, SNAPIN, SNCG, SNTB2, SNX17, SNX3, SOCS2, SOD2, SORT1, SOS1, SOS2, SOX21, SOX3, SP110, SPAG5, SPARCL1, SPCS1, SPIB, SPINK1, SPINT1, SPN, SPO11, SPP1, SPTAN1, SPTBN1, SPTBN2, SPTBN5, SQSTM1, SREBF1, SRGN, SRI, SRM, SRP68, SRP72, SRRT, SRSF1, SSB, SSBP2, SSH1, SSR2, SSR3, SSU72, ST6GALNAC2, ST8SIA1, STAT4, STAT5B, STC2, STK10, STK11, STK26, STK38L, STMP1, STOM, STX11, STX16, SUPT5H, SV2B, SVIL, SWAP70, SYN1, SYNE1, SYNE2, SYNPO2, SYT13, SYT2, SYTL2, TAAR1, TAB1, TACC3, TACSTD2, TAF12, TAF13, TAF3, TAGLN2, TANK, TAP1, TAS2R7, TBC1D1, TBCEL, TBL1X, TBL2, TBPL1, TBX2, TBX3, TBXA2R, TBXAS1, TC2N, TCEA1, TCF12, TCF3, TCF7L1, TCN1, TEAD2, TERF2, TERT, TES, TFAP2A, TFAP2C, TFAP4, TFEC, TFF1, TFPI, TGFB1, TGFB1I1, TGFB2, TGFB3, TGFBI, TGFBR1, TGFBR2, TGFBR3, TGIF2, THBS1, THBS2, THY1, TIE1, TIGD1, TIGD5, TIMCC, TIMP3, TIPARP, TK1, TLE2, TLE3, TLE4, TLK1, TLL2, TMBIM6, TMEFF1, TMEM107, TMEM141, TMEM167A, TMEM177, TMEM231, TMEM33, TMEM38B, TMEM45A, TMEM45B, TMEM47, TMEM50B, TMEM59, TMF1, TMPRSS2, TMSB10, TNFAIP3, TNFRSF10B, TNFRSF10D, TNFRSF11B, TNFRSF12A, TNFRSF19, TNFRSF9, TNFSF10, TNFSF4, TNIP1, TNK1, TNNC1, TNPO1, TNS3, TOB1, TP53TG3, TP63, TPBG, TPCN2, TPGS2, TPM1, TPM2, TPP1, TPX2, TRADD, TRAF2, TRAF6, TRAK1, TRAM2, TRAP1, TRAPPC12, TRIB1, TRIM21, TRIM23, TRIM28, TRIM6, TRIP12, TRIR, TRMT1, TRPC1, TRPV6, TSNAX, TSPAN5, TSPAN8, TTF1, TTF2, TTPA, TTR, TUBA1A, TUBA4A, TWIST1, TWSG1, TXN, TXNDC12, TXNDC5, TXNDC9, TXNIP, TXNRD1, TYMS, UAP1, UBA52, UBA7, UBALD2, UBAP2L, UBC, UBE2C, UBE2D3, UBE2E1, UBE2H, UBE3A, UBR2, UBXN4, UCHL1, UCP2, UGCG, UGGT1, UGP2, UGT1A1, UGT1A6, UGT1A9, UGT2A3, UGT2B4, UPP1, USP11, USP16, USP31, USP6NL, USP8, USPL1, UTP25, UTRN, VAMP2, VAMP5, VCAN, VCL, VDAC2, VEGFA, VEGFB, VEGFC, VEGFD, VEPH1, VLDLR, VPS13B, VPS13C, WASHC5, WDHD1, WDR3, WDR7, WEE1, WNT11, WNT2B, WRN, WSB2, WT1, WWC1, WWP2, XPC, XRCC4, YES1, YIPF4, YME1L1, YTHDF2, YWHAE, YY1, ZBTB18, ZBTB33, ZBTB5, ZC3HAV1, ZCCHC12, ZEB2, ZFHX3, ZFP2, ZFP36L2, ZFP37, ZKSCAN1, ZMAT1, ZMIZ1, ZNF174, ZNF189, ZNF217, ZNF219, ZNF274, ZNF275, ZNF276, ZNF281, ZNF385C, ZNF587, ZNF593, ZNF81, ZNF827, ZNF85, ZNF98, ZSCAN26, ZYX, ZZZ3
